Paper: PMC12244180
Gene lists read by software from the paper's tables and supplementary files (Rummagene). Names were converted to human gene symbols, whatever the organism studied; row order is not kept.

Column: mmc2.pdf-3-Primer
Genes (13): GAD1, MAP2, TPH1, SLC17A6, GFAP, REEP5, GAPDH, ACTB, GABRA1, FOXG1, OLIG2, TH, GRIN2B
